Paper: PMC8410575
Gene lists read by software from the paper's tables and supplementary files (Rummagene). Names were converted to human gene symbols, whatever the organism studied; row order is not kept.

Column: MOL2-15-2285-s001.docx-4-Supplementary_table_4A_Somatic_mutations_in_the_Beat_AML_sample_cohort_All; MOL2-15-2285-s001.docx-5-Supplementary_table_4B_Somatic_mutations_in_the_Beat_AML_sample_cohort_FLT3-ITD_positive; MOL2-15-2285-s001.docx-6-Supplementary_table_4C_Somatic_mutations_in_the_Beat_AML_sample_cohort_FLT3-ITD_negative; MOL2-15-2285-s001.docx-7-Supplementary_table_4D_Somatic_mutations_in_the_Beat_AML_sample_cohort_not-transformed
Caption: and comparative analyses of sex differences related to clinical parameters are presented in Tables **S1–S3**  Fig. S1. Overview of the Beat AML sample selection analysed.Fig. S2. Distribution of somatic variants in the Beat AML sample selection.Fig. S3. Sex‐specific distribution of somatic mutations in the Beat AML cohort.Fig. S4. Age‐ and sex distribution of samples with somatic mutations, presented by gene class.Fig. S5. Sex‐specific distribution of comutations of FLT3‐ITD, NPM1 and DNMT3A in the HOVON1, HOVON2, Beat AML and LAML‐TCGA cohorts.Fig. S6. Sex‐specific distribution of VAF of mutations detected in a minimum of 10 samples in the Beat AML sample selection.Fig. S7. Sex‐specific distribution of FLT3‐ITD allelic ratio.Fig. S8. Expression level of genes identified as differentially expressed between male and female FLT3‐ITD‐positive samples.Fig. S9. Pairwise comparison of gene expression in FLT3‐ITD and non‐FLT3‐ITD samples in genes identified as differentially expressed between male and female FLT3‐ITD‐positive samples.Fig. S10. Cox Proportional‐Hazards model including the five genes where expression was identified as significantly correlated with outcome by univariate analysis.Fig. S11. Kaplan–Meier curves comparing patients with high and low expression of NETO1, split by FLT3‐ITD mutation status and sex.Fig. S12. Overview of drugs and drug classes.Fig. S13. Comparison of drug sensitivity scores between FLT3‐ITD‐mutated male and female samples, presented by drug class.Fig. S14. Comparison of drug sensitivity scores of drugs identified with significantly different potency in male and female FLT3‐ITD‐mutated samples.Fig. S15. Kaplan–Meier curves comparing the outcome of male and female FLT3‐ITD and FLT3‐wt patients in the HOVON1, HOVON2, Beat AML and LAML‐TCGA cohorts.Fig. S16. Kaplan‐Meier curve comparing the outcome of female and male patients across the four cohorts separated by FLT3‐ITD mutation status.Table S1. (A) Cohort Composition – Beat AML sample cohort (all). (B) Cohort Composition – Beat AML sample cohort (no FLT3‐ITD). (C) Cohort Composition – Beat AML sample cohort (FLT3‐ITD). (D) Cohort Composition – Beat AML sample cohort (all) split by FLT3‐ITD.Table S2. Cohort Composition HOVON1.Table S3. Cohort Composition HOVON2.Table S4. (A) Somatic mutations in the Beat AML sample cohort (all). (B) Somatic mutations in the Beat AML sample cohort (FLT3‐ITD). (C) Somatic mutations in the Beat AML sample cohort (no FLT3‐ITD). (D) Somatic mutations in the Beat AML sample cohort (not transformed).Table S5. Somatic mutations in the LAML‐TCGA cohort (all).Table S6. Mutations in Beat AML cohort categorized by gene product function.Table S7.FLT3‐ITD, DNMT3A and NPM1 comutations in the Beat AML, LAML‐TCGA HOVON1 and HOVON2 cohorts.Table S8. Beat AML cohort – Differential gene expression analysis.Table S9. Univariate Cox regression analysis of differentially expressed genes in the Beat AML cohort.Table S10. Number of FLT3‐ITD and FLT3‐ITD wt mal [...]
Genes (61): ACAN ADAMTS7 ARID2 ASXL1 BCOR BCORL1 BHLHE22 BRCC3 CBL CCND3 CEBPA CELSR2 CNOT3 CREBBP CSF3R DNMT3A DSCAM ERICH6 EZH2 FLT3 GATA2 GNAS IDH1 IDH2 IGFN1 IKZF1 JAK2 JAK3 KIT KRAS MPL MXRA5 MYC NF1 NPM1 NRAS ODF1 PDS5B PHF6 PTPN11 PUF60 RAD21 RHNO1 RUNX1 SF3B1 SMC1A SMC3 SMG1 SRSF2 STAG2 SUZ12 TENM2 TET2 TP53 TPTE2 U2AF1 WT1 ZBTB47 ZNF687 ZNF711 ZRSR2

Column: MOL2-15-2285-s001.docx-8-Supplementary_table_5_Somatic_mutations_in_the_LAML-TCGA_cohort
Genes (25): ASXL1 BRINP3 CEBPA DNMT3A FCGBP FLT3 IDH1 IDH2 KIT KRAS MUC16 NPM1 NRAS PHF6 PTPN11 RAD21 RUNX1 SMC1A SMC3 STAG2 TET2 TP53 TTN U2AF1 WT1

Column: MOL2-15-2285-s001.docx-12-Supplementary_table_8_BeatAML_cohort_DGE_analysis; MOL2-15-2285-s001.docx-12-Supplementary_table_8_BeatAML_cohort_DGE_analysis_1; MOL2-15-2285-s001.docx-13-Supplementary_table_9_Univariare_Cox_regression_analysis_Beat_AML_sample_cohort_n_303
Genes (23): ADGRG6 CCL1 DDX3Y EIF1AY FAT1 GLI2 HMGA2 IRX5 JPH1 KDM5D MDGA1 MKRN3 NETO1 NLRP2 RASGRF1 RPS4Y1 SCRN1 SIGLEC6 TMSB4Y UGT3A2 USP9Y UTY ZFY
